Paper: PMC13554124
Gene lists read by software from the paper's tables and supplementary files (Rummagene). Names were converted to human gene symbols, whatever the organism studied; row order is not kept.

Column: 42003_2026_10391_MOESM2_ESM.xlsx-Supplementary_Figure_1-Supplementary_Figure_1
Genes (5): MX1 IFIT2 RSAD2 ISG15 OASL
